Paper: PMC11628550
Gene lists read by software from the paper's tables and supplementary files (Rummagene). Names were converted to human gene symbols, whatever the organism studied; row order is not kept.

Column: fimmu-15-1492531.nxml-Table_2-Gene_Markers
Genes (6): IRF1, JAK1, JAK2, STAT1, STAT3, TYK2
